Paper: PMC8903681
Source: Rummagene, which extracts columns of genes from supplementary tables. Genes are given as human symbols even where the study used another organism, and not in the table's order.

Column: 12014_2021_Article_9339.nxml--Unnamed_1
Caption: previously been found in association with cancer also revealed acceptable sensitivity and specificity (Table **3**)  Potential cancer-related EV biomarkers for SCLC diagnosis based on ROC analysisProteinILKORM1GYPAQSOX1CA1PRDX2ANK1ITGA6SPTBSPTA1
Genes (10): GSN, LRG1, SAA1, HBB, HP, APOA4, ORM1, CRP, HBA1, ANPEP

Column: 12014_2021_Article_9339.nxml--20_K_SCLC_control
Genes (10): ITGA6, PRDX2, SPTB, CA1, GYPA, QSOX1, ILK, ORM1, ANK1, SPTA1
